Paper: PMC11614371
Gene lists read by software from the paper's tables and supplementary files (Rummagene). Names were converted to human gene symbols, whatever the organism studied; row order is not kept.

Column: CPHC-25-e202400792.nxml-Table_1-NG
Genes (6): CSPG4 EGFL8 FKBPL DXO GPSM3 PRRT1
